Paper: PMC12406728
Source: Rummagene, which extracts columns of genes from supplementary tables. Genes are given as human symbols even where the study used another organism, and not in the table's order.

Column: jciinsight-10-187151-s057.pdf-9-Unnamed_2
Genes (5): ASPN ERBB2 ERBB3 GAPDH EGFR

Column: jciinsight-10-187151-s059.xlsx-1B-Unnamed_2
Genes (107): EFR3B RELN SPATA18 GADD45A PTPDC1 MT2A KLHDC7B ADAMTSL4 MOV10L1 TSACC FAM111B THSD4 ANGPT2 PTK6 IKBKE UHRF1 SLC29A1 MAP3K6 CORO1A HLF CCDC80 RNF207 CCNE2 FIBIN PSCA POPDC1 MMP13 IFT46 BCL11B SLC39A10 NR3C1 WNT7B NIBAN1 PAQR4 AHNAK TMEM163 FYN MAP1LC3B XRCC3 CLSPN LRATD1 HOXB9 ITGA3 OR51E2 ADGRB2 MCM10 ROR1 MAN1A1 ENTPD3 MAP1B FER1L6 GINS2 RTN4RL1 PRRT3 SIAH1 MMP10 FGF21 TNS2 ANO7 PPM1E SLITRK6 SEMA7A ZNF367 APOL6 RAB39B STYXL2 PTPRR FGFR1 PKN3 FGFR2 COLGALT2 WNT9A AMN1 ARHGAP9 FLRT1 BACC1 SLC7A11 NOS3 CCPG1 CD55 TMCC2 MEGF6 CCDC82 SPTBN5 ZNF629 NEK3 MT1G RAD51 SERHL2 TGM1 SRMS ADA2 MCM4 E2F2 MISP3 AHNAK2 CMKLR2 CERK CFAP107 MCM5 CHD5 RBM24 CEMIP DMGDH TMEM198 PLEKHH2 EYA2

Column: jciinsight-10-187151-s059.xlsx-1C-Unnamed_2
Genes (294): XDH TMEM154 TUBA4A GADD45A CDCA7 MAP3K6 ZNF365 KLHDC7B ARHGAP22 XRCC3 ADORA1 NEXMIF TMEM45A INHBE ERO1B THBS1 RELN ANG GFPT1 PLEKHH2 PIK3R5 ATF3 GPER1 CORO1A IL21R IL1RN MOCOS FLRT1 FOXD1 IFT46 ARHGAP26 IKBKE CCDC80 ARHGAP20 EDA STC1 CLSPN TMEM163 FIBIN TSLP FGFR1 PITPNC1 CDH24 PGBD1 IL36RN TUBB4A LEF1 MAP1LC3B DNAH10 LRRC36 TONSL ADRA2C CCNE2 NIBAN1 LRRC8C SLC10A7 MYBPC1 DGCR6 CEBPB CDC25A FKBP14 LOX DEGS2 KLF8 ADA2 RTN4RL1 RAB39B ENTREP2 ST6GALNAC5 CCDC177 GINS2 SESN2 AGAP6 SH3RF3 MTHFD2 MANF PHGR1 RAPGEFL1 SYNPO CLMB HERPUD1 ZNF629 RMI2 SLC30A1 SLITRK6 HSPA13 ASF1B MCM5 HSPA5 MIA2 CRYBG1 HLF ZFTA MT2A CACHD1 CHRNA5 WIPI1 HMGCS2 WNT7B CD164L2 TUBA1A ZNF223 CEMIP ANGPT2 FLT4 CSRP1 ESYT3 BCAT1 PGBD5 TGM1 NOS3 ALPK1 WNT2B PRSS3 RAPH1 VIPR2 PALM FZD8 FSIP1 CERS1 PGC VASH1 LGI2 ZNF488 ADCY7 BCL11B CPNE2 SMIM31 CD55 SERPINB8 SRMS TNS1 COL23A1 MISP3 FGFR2 SYCE2 TRIM47 STOX2 UHRF1 ANGPTL2 TMEM39A RHBDL2 CBLB CMKLR2 TAS1R3 MEIG1 RAD51 NEK3 TMEM198 APOL6 HBQ1 SLC5A1 CDH15 TNFRSF12A SEL1L FICD AHNAK2 EDEM1 MT1G NKD1 DNAJB9 GMPPB PAQR4 ESRP1 PITX1 CCPG1 ASIC1 MCM10 WARS1 LCN2 LINGO3 LPO CAPN5 MVP DDIT3 NKD2 S100P ADAP1 SLC39A10 OPRD1 MMP13 ARMC12 TMCC2 FAM111B PKN3 SLC38A3 ETNPPL ZNF165 LFNG OSBPL6 PPM1J WNT9A SDC2 REEP1 COLGALT2 ENTPD3 FUT3 TTC36 SLC29A1 MCM2 TMEM158 LRATD1 DNAJB11 FGF21 MCFD2 PRRT3 CLGN CERK PDE2A MCM4 CLDND2 EFR3B ARHGAP9 SEC24D TBX10 E2F2 RPP25 CDKN1A CCDC163 DNAJC3 RAD9B MAP1B GNRH2 ITGA3 FAS LYSMD3 ZNF367 PLA2G5 LGR6 MOV10L1 DDIT4L PNMA3 TBC1D3L MBNL2 DIPK2B ERN1 IL27RA THSD4 RNF207 SIAH1 PTPDC1 SUSD2 SERPINA1 GTPBP2 PPM1E ALX4 STYXL2 SELENOK SLC7A11 MAPK10 NTSR1 TTC39B CHAC1 ADGRB2 B4GALNT3 DMGDH STK17B TRIB3 NAV3 RCOR2 CTH TMC3 MCM6 CFAP107 MAPK6 ADRA1A EYA2 SOX8 SEMA7A TSPYL2 HYOU1 TNFAIP2 KCNH3 NR3C1 PLLP EFNB3 DNAH6 ADAMTS17 C17orf107 PHLDA1 RBM24 STRIP2 FJX1 FER1L6 TERT NRF1 SCARA3 HOXB9 DTL DOC2A MCM3 RCAN2 NR1D2 ADAMTSL4

Column: jciinsight-10-187151-s059.xlsx-3E_L12-Unnamed_2
Genes (252): TTYH1 MAB21L3 EEF1AKMT4 OPRD1 OSGIN1 RGS17 IQCN ISX TOX3 EFHC2 CCDC83 NUDT4 SPTB RGS16 TFAP2E CBARP KCNN2 JPH1 UGT2B10 SOX11 SCUBE3 SPRED2 GALNT7 JUNB PNMA1 ARG2 HGD MAP2K6 ADAMTS1 C1orf116 CD4 LRRC31 SCARA3 RDH12 OPRK1 VGF MFSD2A COL3A1 RUNX2 TNFRSF12A LFNG SHC3 NINL SLC25A18 VDR DUSP6 MAPK10 MOV10L1 MAP2 SSBP2 RGS2 AGR2 ADAMTSL5 SLC16A10 MMP7 METTL8 IL4R LOXL1 KCNJ9 DNAH8 RLN1 FAM167A ZBTB43 DPYSL3 MAFB PRAG1 CDH15 TAFA2 ID1 TEX52 GRB10 GMNN MYLK THSD7A WNT5A PLK2 RDH10 GRPR NRG3 GCG CCNO MAP3K5 LRP8 PCED1B LRATD1 GNAI1 BMP7 DUSP2 DSEL PLK3 ALOXE3 KDELR3 EGR1 CYP27B1 SLC30A10 FZD4 NECTIN3 C12orf60 ARHGAP22 TMEM51 PTPRB TRIM7 ATP1B1 FAM184B GSAP PALMD RIPOR2 SLC13A4 PCDHGA6 CHRM3 ABCA12 BMP6 UAP1 SPRED1 AR GPD1 RBPMS ETV4 NIPSNAP3B ARHGEF10 PEG3 TEAD4 FAM131B DUSP5 GALNTL6 BCL2 MRO POLR2J3 UNC13C RHEBL1 CITED2 NKX3-2 SHC4 SLC30A1 LAMB3 EBF2 HYPK PARVG TLL1 RNLS HRK PHLDA2 ZNF491 LIPE PTPN21 MAPK4 RAB31 RBM24 DET1 MAFF MYBPC1 AMOTL1 FOS FOXN4 LRRC34 RARB ABCA1 PKIB FOSL1 DHRS3 SLC22A3 LRP1 P3H2 CADPS2 LPGAT1 HLA-F NPR3 SESN3 GRIK1 DRD4 NLRC5 HBQ1 FJX1 SLC60A1 CMTM7 TRERF1 NEDD9 NWD1 CD24 GPR3 TMEM50A BHLHE41 SLC30A4 STXBP5L HES1 HOXC4 HEG1 RLN2 ETV5 RAPGEF5 BMX NKX3-1 MYADML2 DDC SIPA1L2 MYNN FAXDC2 ADAM7 HBEGF SCNN1G PLD1 VWA2 C2orf92 CPLX1 PCDH7 ACTRT3 MAP1B GBP2 BRICD5 SPHK1 CD274 SPRY4 RANBP3L PTPRR PCDHB3 LONRF3 PPIC ABCB11 SCNN1B STYXL2 GRIK2 FNIP2 XDH GREB1 SCN4B MAB21L4 HS3ST1 ZNF117 AMIGO2 LIPT1 PPM1H OR51E2 LIPG TNS1 LOX TMEM47 ZNF728 CD37 SPATC1 MAP7D2 ADAMTSL3 NANOS1 DUSP4 GPR156 SEMA6D FHDC1 PLPP3 IGF2R STMN3 PTGER4 MMP10 FERMT1

Column: jciinsight-10-187151-s059.xlsx-3E_L24-Unnamed_2
Genes (384): MB EPHA2 S100A2 PPIC DUSP6 C1orf116 MPIG6B ASPHD2 ABCB11 HRK DNAH8 FNIP2 TRIM7 MYH15 LRATD1 HYPK SLC44A4 MAFB POU4F1 PCDH17 SOX11 BMX NTPCR DUSP4 WNT10A SPRED2 ADGRB2 MT1G EPHA3 FAM131B HEY1 PALMD CCDC83 CDHR3 MAP2 OSGIN1 SLC25A34 HGD MAGEA2B CHRNA2 CHRNA7 DSC2 NKX6-1 EGR2 HAGHL EGR1 ETNK2 CA13 NPR3 PPARGC1A PLAAT3 HBQ1 GNPTAB GNMT TMEM50A IGF2R PPP4R4 B3GNT2 TAFA2 GMNN SESN3 LRRC34 ISX LOXL1 MAP1A METTL8 GPR158 SLC30A1 MECOM CIB2 PIWIL2 RELN SPRY4 FGL1 TRIM2 EPAS1 GPR3 RIMBP3 MAB21L4 SCIN TINAGL1 MYOD1 CD274 CD24 SLC22A1 CDC42EP3 HTR5A NAALAD2 MAFF ANGPT2 DSG1 CYRIA FLVCR2 TNS1 CDH15 PROCR RLN2 KCNQ4 TMEM158 BMP6 PLA2G5 PLK3 CDH6 AR CACNA1D GSAP HBEGF TNFSF15 ICAM5 CDHR1 GALNTL6 PHLDA2 BEX5 PRSS1 TNFAIP2 MT2A ARHGEF37 KCNQ5 RDH12 ZYX GRPR POLR3G GPD1 STMN4 EPHA1 RNLS GCG HLA-F LPGAT1 BAIAP2L2 NECTIN3 LRRC31 VWF IL21R ETV5 TNFRSF21 PLD1 ZNF552 PLEKHA4 CLU DSEL FAM184B MFSD2A GPCPD1 RHEBL1 PTGER4 SCNN1G TNFRSF12A B3GALT4 RAPGEF4 THSD7A RAPGEF5 NKX3-1 TMOD4 AHR NEDD9 CNTD1 ADAMTS1 COL4A6 ZNF491 NOTUM SHC3 SEMA6D UNC13C KCND2 SHC4 CADPS2 MAPK4 ATP1B1 TMEM47 IL27RA RHD CIITA DCAF17 KCNU1 LDLRAD1 ADAMTSL3 SLC45A3 ASPH ADAMTS6 CBARP SLC60A1 RANBP3L EML6 PHGR1 TLL1 MCTP1 XDH SDCBP2 HES1 RBPMS CFD PTPRR IKZF3 MAP2K6 CDH7 ARHGAP22 WNT5A PKIB ABCA1 SNAI3 FERMT1 LIPG GNA14 SPRED1 RFTN2 SIPA1L2 BCAN P3H2 SLC22A2 FERMT2 MCCC2 MKRN2OS PCDH7 INTS7 TEAD4 ARHGAP31 JUNB TMEM123 DEGS2 FRAS1 MRO FOSL1 HSPA6 GRIK1 CNTN5 WNT10B PRAG1 ENC1 CITED2 DDC SOX8 SH3RF1 NUDT4 PTHLH SYTL3 PLPP3 RAB27A MMP7 SLITRK6 MT1F COL5A2 TMEM154 FGFR2 RGS16 HEG1 PHKG1 ARG2 ZNF703 TBX10 PCDH9 CCNO C16orf96 SESN1 DUSP5 NIPSNAP3A RARB RUNX1 PRSS22 PTPN21 MYNN HSPA2 TMEM191B LNX1 RALYL MAP3K5 PGC AMIGO2 PEG3 PLK2 NLRC5 PLPP1 VGF DCHS1 CLTRN COL3A1 VDR TNFRSF9 FHDC1 PAPSS2 PRSS2 HPSE2 PIPOX CHPT1 LOX FOXN4 EFCAB12 ALOXE3 CHRM3 RIPOR2 TOX3 TGM6 AKAP5 STXBP5L FAXDC2 DNAH6 FAM167A LONRF3 RGS4 DOK6 JPH1 THSD4 KREMEN2 KALRN CNTN4 FJX1 ACTRT3 RGS2 NUP93 STYXL2 PAQR8 ARAP2 LRP8 MAN1A1 ALB STK26 CACNA1G ATP2B1 DHRS3 FZD4 SPAG1 ID1 COL27A1 LHFPL2 TMEM51 UGT2B10 CA12 SSBP2 PPM1H SLC23A1 SLC30A10 BMF EPHA6 BMP7 PRSS3 FOS PDE2A SLC22A3 FMN1 NWD1 RHCE SLC30A4 ALOX12 TRABD2B AMOTL1 C12orf60 GLO1 GRIK2 SRPX ETV4 KCNN2 GBP2 EFCAB11 LIPT1 SYT3 HSPB8 LONRF2 TRERF1 GSTA2 SPHK1 CDKN1C DUSP2 UGT2B4 NPAS2 CXCR4 MYBPC1 BCL2 OPRK1 MMP10 RGS17 RLN1 CLEC7A BFSP1 PLEKHG5 EBF2 PCED1B PRRT1 GREB1 GALNT7 RDH10 PNMA1 LCN12 REXO2 ANKRD36C

Column: jciinsight-10-187151-s059.xlsx-S8GH-Unnamed_2
Genes (980): CPNE8 NMT2 KIT AGPAT4 CALB2 CCDC141 TNS3 DUSP15 ARHGEF26 SLC30A3 PHAF1 COL4A6 DLK2 SAMD4A CSRP2 RAI14 B3GNT7 BOC SLC16A10 PREX1 ROS1 CARD6 IQCH ANKRD30B ESRRG RAP2B ZBTB10 PLK2 BEND4 ULBP3 SCNN1A ACOX2 SCNN1B H2BC9 SMPDL3A SLC45A3 UGT2B17 ANKH LIAT1 TMPRSS2 ZFHX4 CDH3 PCDHA13 SMIM31 HLA-DMB PTGER2 P3H2 CA8 SOX11 AKAP5 ADCY2 EPAS1 COL4A5 BASP1 SMIM28 FOSL2 ATP10B KCNG3 PELI2 RTN4RL1 LRRC63 RAB25 CLSTN2 GLB1L3 VAT1L GAS1 MPC2 COL9A2 THBS1 NRXN3 KCNN2 RAB36 CWH43 RHOH SLC31A2 MTARC2 WDR93 ZNF804B NPTX1 DNAH7 DCAF4L1 GLRB MAK LMX1B IRS2 ADAMTS1 ATP8B4 LPXN FAT1 KIFC3 MX1 DDIT4L CHRM1 CHST8 WDR19 PHGR1 SI H2AC14 SEC14L2 ANKRD29 AHNAK STUM TENT5C SLC4A8 SCUBE2 UST GPM6A CA4 JAG1 ENDOD1 ALPK3 PTGER3 MICAL1 SIPA1L2 SLC37A1 CADPS FAM131B VAV3 CNKSR2 COL2A1 ALDH1A3 SPDEF ANGPTL2 TRPM3 APCDD1 DMRT2 BRINP3 KRT7 VANGL2 NR2F1 PDLIM4 SEMA6B TJP2 NPNT OPTN NTM CITED4 MYLK4 PNPLA3 HLA-DRB1 SMOC2 EPS8L1 SAMD15 ADRB1 FZD4 AADAT GATA5 BAHCC1 FBN1 ITGB8 INSM2 C2orf72 CAMK1D DDX60L SLPI IGFBP3 CST2 DACT2 GADL1 RORB IGSF21 CDH12 NECTIN1 NOVA2 RNF212 RBP4 JAZF1 SPRED1 PDE8B CECR2 BMP2 RORC TBX19 ADAMTSL1 TBC1D10C ASCL1 SEMA3E NEK3 PTX3 ENTREP1 AIDA MAGEH1 ADM HES6 TRPM8 N4BP2L1 NUDT11 CDKN2A CCNO CADM2 AR KRT14 CLDN11 MX2 LARGE1 CD83 LIPG GLMP APOC1 AASS WWTR1 FBLN2 GZMM PLA2G5 RAP1GAP LGI1 SLC7A5 DYRK3 KAT2B MAPK4 SDC1 STARD4 CSF1 DMKN ZFP92 FLT4 LRRC9 GABBR2 FMN1 PLEKHF1 ZSCAN12 AQP12B EPB41L4B TMEM132E COL26A1 ZC3H12A MB RPRM TRIM3 CILP2 ACKR3 ANKRD50 SOWAHA FRMPD3 KRT80 BEND5 GRIN3A NR5A2 HLA-DPB1 IL1RAPL1 CSMD2 FAM167A UMODL1 PXDN RBPMS TNFRSF21 COL14A1 NPAS2 NOVA1 PCDHA4 ITGB4 NR4A2 SERPINA7 DPYD SIX2 ABRAXAS1 HUNK DENND2A MBNL2 EMID1 THSD4 OSMR PIK3AP1 MMP28 TGFBR3 SLC10A4 NR4A3 TLE4 RBP1 IL1R1 CHST2 EFNB2 CPAMD8 HMOX1 NPY ARSI LIX1 SCG2 FXYD3 ARHGDIB CLMN RASSF10 MT2A LRCH2 AP1S3 PRDM8 SERPINA1 TM4SF1 ANTXR1 SLC46A3 ADAMTS8 PPP3CA ABCG2 RCAN2 NRXN2 AMOT DOCK11 LUM GUCY1A2 CERK LRP2 FRMD4B NBL1 DNAH8 PDE7B TEX15 ERFE ANKRD34A ACP3 TLN2 FLRT3 C1orf21 DNAJC22 ANKRD22 ETS1 LIN7A NUDT10 SFRP1 UAP1 HABP2 LRRN3 HGF NR0B1 UCHL1 ANG SYT9 TFF1 UGT3A2 FGFR3 CRABP2 CMPK2 DLEU7 CCDC136 AFF3 H2AJ SH3BP5 SESN3 IQGAP2 LRRN1 EFCC1 MYH15 AARD NID1 FHDC1 VWF BPIFB1 KCNMB4 SLC39A8 SUSD4 APOBEC3C HOXB7 AMZ1 GNA14 INPP4B MCF2 RDH16 NPY4R SH3PXD2A KCNJ2 HLA-A CUX2 POU4F1 TMEM79 ARHGAP26 NPR3 PAX6 CD47 TG IFI27L2 ANPEP PRAME UGT2B4 ANKRD33B MAT1A RAB31 SLC27A6 MAN1C1 SPOCK3 RFPL2 GHR DDR2 LPAR3 IRF6 PBX4 EYS NIPAL1 SLC30A1 MYBPC1 ADRA2A H3C6 RDH10 SPOCK2 ID4 GNAO1 BTN1A1 JAM3 SYNPO HOMER3 SLC38A4 ABCA12 FGL1 PRKACB GCNT2 PPFIA2 TRIM2 CFAP74 ALOX12 ASZ1 GALNT9 ST8SIA6 TCAF2 ALB ADGRL3 HAO1 CEP126 ATP2B2 EDN1 TSPAN7 NCKAP5L CYP4F22 SGCD SULT1C4 YJEFN3 ADGRL2 CMTM3 ROR1 DNAJC15 IYD SEMA3C NFIL3 PTGES3L TRPV6 CYTH1 UNC5B RGS5 PAK1 MECOM HMGCS2 SPATA46 REG4 PRIM1 RAB19 OSBPL3 FAM43A NPTX2 FLNC SATB1 MARVELD3 CNTNAP2 PITPNC1 TRANK1 GPX3 DDIT4 SLC1A7 LAMP3 LUZP2 PCSK5 TNFSF10 KCTD16 CREG2 ANK1 SYTL5 NOS1 CASP10 CNGA1 DMRTA1 STOX2 SFTPA1 FRMD3 NRTN BIRC3 STXBP5 LOX SYN1 SHH SLC43A1 SERINC2 CSGALNACT1 BCL3 PLEKHG1 WNT5A FZD7 SCIN CARTPT RGCC DNASE2B TNFRSF19 ATP1A1 ICAM5 BNC2 MATN3 POTEF EDARADD CLDN1 TMEM65 LCP1 UBE2E3 VWA5B1 KLK15 FAM184B SAMD5 LSAMP MAOA SCNN1G TRPC7 TRIB2 SYT3 BBS4 HTRA3 PLOD2 TMEM176B LPAR1 ZNF536 TMEM59L TENT5A FZD8 SCARA3 ADAMTSL3 ENTREP2 TMTC1 SV2B SOCS2 WNT5B UBASH3B GALNT7 ANXA10 ABRACL MCTP2 NR3C1 HSD17B6 S1PR3 LRRTM4 ASTN2 ACSS3 PLA2R1 AQP3 HS6ST3 VEGFC AKAP12 ST7 IFI44 SFTPA2 LAMB4 MT1X SAMD12 ENPP3 SMPD3 RASGRF2 CXCL11 MALL LHX3 CD36 PTGFR RAB6D DLGAP1 NKX6-1 MYLK PROSER2 FREM1 GGTA1 CEP85L BACH2 LMLN BCAS1 TMEM150C CLCN1 TEX9 RND3 CXADR MCCC2 EPHB6 SMCO4 ITPR1 CCDC125 STXBP6 BTG1 PROB1 SYT15 LRRC10B CCN2 PROCR PCDHGA5 MYH13 PHACTR1 NHSL1 PLEKHG2 QKI TNFSF15 FGF13 COL28A1 ARHGAP22 SPARC DSC3 CHN2 TMEM158 SERPINA11 PAQR6 NIBAN1 SNCG PAPSS2 ANGPT1 ST3GAL1 WNT2 RERG EFCAB12 F13B VEPH1 CPM HNMT UGT8 NRIP3 LAT2 SLC2A3 EBF3 OTOP3 KIRREL1 SLC2A10 SLC30A10 KCNJ16 CCDC83 C1orf115 SHC2 PPM1H PHYHIPL PKP1 MT1E SUSD2 HES1 MDFI EFNA2 CFAP91 ORM2 BEST3 L3MBTL3 ATP2B4 MAPT CSTA BARX2 RAB3B UGT2B7 LFNG CREB3L4 PLAT RLN1 ADAM7 ADGRF1 ADCY1 SAMD9 FPR3 SLC30A2 GNB3 SCARF1 FZD5 CSRNP1 OAT IGFBP5 ADAMTS15 LMX1A MZB1 CRPPA STEAP4 SPRY4 CNTN4 GLIPR2 CD109 HMGCS1 HYDIN TMC5 ACBD7 DACT1 RHOB SH2D5 TMEFF2 FBXO2 GALNT12 ELOVL2 ACY3 C1GALT1C1L SLC6A19 LRRC4C BAMBI CD82 FAM3B AGTR1 USP2 ANKS6 CLDN8 FBXO15 ERVH48-1 SHISAL1 CLEC3A RIMS1 KCNC4 PRSS23 CCNJ SERPINA10 ALDH1A1 TMOD2 PLXNA2 TRPA1 RANBP3L HRNR LDLRAD4 ADAMTS17 HTRA1 IL15RA MICAL2 BRINP1 ELOVL7 CCDC191 TMSB15A FN1 GPR85 MGP ZNF442 MRM2 CEP15 DNAAF11 KLF5 IMPA2 ARHGEF3 RIPOR3 MEP1A SLC39A2 PALD1 ZIC3 CEP162 EYA2 MMRN2 BMPR1B SDK2 FLG SERPINB1 CACNG4 DUSP4 MAP1B CASP4 DEFB132 GJB6 VSTM2A PRICKLE1 YAP1 MYH6 CASTOR1 VNN2 CALN1 WIF1 HLA-DPA1 PIK3IP1 DOCK10 ALOX15 CFAP300 HGD FREM2 TRIM54 F3 NAB1 C1orf87 ABHD3 PKIB INPP5J ST6GALNAC1 ROR2 RNF125 ERAP2 GPSM3 SCGB2A1 SOX6 MSX2 TERT TTC6 GCOM1 CCN3 SCRT2 GNB4 PLAGL1 WNT2B SERTAD4 PCDHGA6 PEAK1 PEG10 P2RY1 DNAH5 MOCOS NWD1 HSPB1 FRMPD2 ITGA5 DQX1 LASP1 GPR149 RASSF3 ADGRF5 ITPR2 SLC17A5 PRUNE2 PDLIM3 MITF ZBTB7C SPATA17 RAB32 FOXB2 KRT86 NRP2 SLC1A5 C5 TENM4 CCDC80 DSEL HLA-DMA BCO1 PGR HLA-DQB1 TNC GPAT3 BHLHE41 KCNK13 PI15 HERC3 SIRPA SOD3 EML6 PNPLA7 CDH10 PLPPR1 BDH2 IL18R1 CABS1 GRIA2 POU6F1 TLX1 SDC2 CDCA7L TLL2 CCDC74A MINDY4 STAT6 PCOLCE ABCC3 TFPI SLC2A13 IRF8 DEF6 DRC7 RFX6 SNX22 PTPRK HCAR1 SH3RF2 PGCKA1 ID1 UGT2B10 EPHB3 GMPR C9orf152 ENOX1 SLC7A8 SNTB1 G0S2 SPATC1L RBMS1 DEUP1 TBPL1 CYP4F12 SUSD3 MATN2 MYBL1 CLCN5 CD74 AQP12A UNC5A SOX13 POLR2M TGM4 LGI4 UNC5C CPNE2 DIRAS2 SEL1L3 TMEM26 CREB3L1 LRRC75A BMERB1 DBI HES2 HS3ST4 KHDRBS3 UGT2B11 PCDH19 SMIM32 WWC2 SLC7A14 ALCAM SSTR1 LYPD6B PEX10 PRDM16 CES5A ARHGEF6 PPP2R3A KIAA1549 FKBP1B IFT57 MAN1A1 BANK1 B3GALT2 INSM1 TSPAN18 NT5E YBX3 PRKCH ENPP6 TMEM107 NEURL1 GPER1 PKIG PGC KCND3 ADH1C CELF4 ATP1B1 NTN4 PTPRB DCHS2 ANXA3 DNAH11 SPATA9 FRMPD1 DDX60 FFAR2 ITGA2 KLHL29 TGFB2 MSRB3 PDGFC ATOH1 MMP10 CD44 TGM2 ADAMTS7 TMEM117 CYP1A2 MCIDAS AOX1 TOX3 SNAP91 PCDHGC3 ANGPTL4 HPGD ALPL OVGP1 RASSF2 CKB SH3TC2 RGS4 KCNQ3 PRDM1 IQCK ZC2HC1C PPP4R4 TMEM45A DPP4 FRK PRKCD BTG2 NPY4R2 C2CD4C ACVR1C TLR4 PRKCA ALOX5 HOPX RARB DHCR24 KLK3 CDC42EP5 LPL LDLRAD1 SPATA13 RASGRF1
